Source: Rummagene, which extracts columns of genes from supplementary tables. Genes are given as human symbols even where the study used another organism, and not in the table's order.

Genes (10): ITGA3, ITGA6, EGFR, XIAP, LAMC2, THBS1, PTK2, CAV2, TNC, IGF1R
Column: oncotarget-08-30288.nxml--Gene_Symbol
Caption: inhibited cancer cell migration and invasion (Figure 1D and 1E). Five genes (TNC, ITGA3, ITGA**6**)  Focal adhesion pathway regulated by miR-150-3pLAMC2EGFRTNCITGA6IGF1RPTK2ITGA3CAV2XIAPTHBS1

Paper: PMC5444743
